Paper: PMC10107284
Gene lists read by software from the paper's tables and supplementary files (Rummagene). Names were converted to human gene symbols, whatever the organism studied; row order is not kept.

Column: ART-75-153.nxml--IIM_associated_genes
Caption: (39). Up‐regulation of several cancer‐related TRIM genes in the skin and muscle, namely TRIM5, TRIM**1**  Idiopathic inflammatory myopathy (IIM) genes associated with cancer and the studies in which the associations were reported*BAGECCAR1CCL5CD18CD44CD74CD84DDX58HLA‐DQA1HLA‐DRHLA‐GHMGCRIDO1IFI44IGLC1ITGB2MORC3MST1RMYCNPM1POSTNRIG‐1RONTPTETRIM14TRIM21TRIM27TRIM33TRIM38TRIM47TRIM5VEGF
Genes (25): BAGE CCAR1 CCL5 CD44 CD74 CD84 HMGCR IDO1 IFI44 ITGB2 MORC3 MST1R MYC NPM1 POSTN RIGI TPTE TRIM14 TRIM21 TRIM27 TRIM33 TRIM38 TRIM47 TRIM5 VEGFA
